Paper: PMC11405189
Source: Rummagene, which extracts columns of genes from supplementary tables. Genes are given as human symbols even where the study used another organism, and not in the table's order.

Column: DataSheet1.docx-0-Gene
Genes (6): IL6 NFKBIA HSD11B1 GAPDH IL1B PTGS2
